Paper: PMC5078122
Source: Rummagene, which extracts columns of genes from supplementary tables. Genes are given as human symbols even where the study used another organism, and not in the table's order.

Column: 40064_2016_3543_MOESM2_ESM.xlsx-Du145-genes5p
Genes (22): CADM4, CASP7, CTSD, DHRS1, DOCK8, HLA-DQB1, HMGA1, KIFC1, MCC, MTCL2, NAIP, NCOA7, RPL41, RTRAF, SHOC2, SLC29A1, SRGAP2B, TAF15, TNFRSF1A, UBE2H, UBE2L3, VCL

Column: 40064_2016_3543_MOESM2_ESM.xlsx-Du145-genes3p
Genes (25): ADK, AP2B1, ATP6V1E2, BTNL8, CNTN1, G3BP2, HIVEP2, HLA-DQB1, HSP90AB1, IFITM10, KRAS, MAP2K1, MT-ND5, MTCL1, OCLN, PHF1, PLEKHS1, RABGGTA, RNF220, SLC25A21, SLC6A16, SRGAP2, TMOD3, WIZ, ZNF428

Column: 40064_2016_3543_MOESM2_ESM.xlsx-Du145-R-genes5p
Genes (37): BTNL8, CAVIN1, CD79B, EEF1A2, FAHD2B, FRMD7, GOLT1A, GTF3C2, HLA-DQB1, HSP90B1, IKZF1, KCNN2, LDB1, LDLR, LYL1, MIA2, MT1A, MTCL2, MYH9, PLEC, POLA2, PPIL1, PPP2R5C, RNF212, RTRAF, SEC11A, SFPQ, SHISA2, SLC35A3, SLC71A2, SRGAP2B, TKT, TSNARE1, UBE2H, UBE2L3, VIM, ZNF141

Column: 40064_2016_3543_MOESM2_ESM.xlsx-Du145-R-genes3p
Genes (36): ABCA9, APP, CDC25C, CDC42EP2, CDK17, CDKN2A, CERCAM, CLIC1, CXCL14, EIF3D, G3BP2, HADHB, HLA-DQB1, HLA-E, HLA-G, HMGA1, HSD11B2, KISS1, KRAS, LDB2, MAL, MIA2, MPV17, MTCL1, MTSS1, MUC5B, NOP53, OPLAH, OTUD7A, RERE, SLC25A21, SLC71A1, SRGAP2, SYCP1, WIZ, ZIC1

Column: 40064_2016_3543_MOESM2_ESM.xlsx-Du145-RB-genes5p
Genes (41): ALG8, B3GALNT2, BTNL8, C1QTNF6, CASP7, CLDN12, CLN6, COLEC12, CTSD, DHRS1, DIAPH3, EEF1A2, GCSH, GOLT1A, H1-2, HLA-DQB1, IGSF9B, KCNN2, LDLR, MCC, MT-ND5, MTCL2, MYH9, NBPF9, PELI3, PPIL1, PRTFDC1, RNF212, RNF216, RTRAF, RYR1, SLC29A1, SNX2, SRGAP2B, TASOR2, TRADD, TSNARE1, TUBA1C, UBE2H, UBE2L3, VIM

Column: 40064_2016_3543_MOESM2_ESM.xlsx-Du145-RB-genes3p
Genes (43): AHCYL1, APP, B3GNT9, BST1, C16orf46, CALML4, CCDC15, CDK14, CERCAM, CPSF1, DPP3, EIF3D, FAM177A1, GNG4, HEY1, HIF3A, HLA-DQB1, HMGA1, HSD11B2, HSP90AB1, IDNK, IFITM10, KISS1, KRAS, MAL, MOGAT2, MTCL1, NPRL3, OPLAH, PHC3, PLEKHS1, RABGGTA, RNF220, SLC25A21, SLC6A16, SRGAP2, STAG2, SYCP1, TASOR2, TRIM66, WIZ, ZNF75D, ZNF800

Column: 40064_2016_3543_MOESM6_ESM.xlsx-Sheet1-Gene
Genes (20): ABCB1, ALPG, CLCN4, CYP4F3, FGA, FXYD3, GPX7, IL32, INSL4, LPCAT2, LTB, PLAU, RAB25, ROBO1, RPS4Y1, SOX21, TMT1A, ZBED2, ZNF518B, ZNF675

Column: 40064_2016_3543_MOESM4_ESM.xlsx-Du145-R_vs_Du145-gene
Genes (733): AASDHPPT, ABCB1, ABCB10, ABCC4, ABHD15, ABHD16B, ABHD17C, ACO1, ACOXL, ACSL1, ADAM8, ADAMTS15, ADAMTS6, ADGRG2, ADRA2C, ADRB1, ADRB2, AFAP1, AGR2, AHNAK2, AIF1L, AKAP12, AKR1C2, AKR1C3, AKR1C4, ALDH3B2, ALDOC, ALKAL1, ALPG, ALPI, ALPP, ALX4, AMIGO2, AMY1C, ANKRD1, ANKRD34A, ANKRD34B, ANKRD50, ANXA10, ANXA3, AP1M2, AP2B1, APLP1, APOBEC3B, APOL3, AQP3, ARHGAP29, ARHGAP42, ARL4D, ARL6IP5, ARMC7, ARMCX2, ARRB1, ARRDC4, ARSJ, ASS1, ATF7IP2, ATP10A, ATP1B2, ATP2A3, ATP8B1, AVPI1, AXIN2, AXL, B3GNT7, B4GALT1, BARX2, BCAT2, BCL7B, BLMH, BLVRB, BMAL2, BRI3BP, BRIP1, BSG, C11orf68, C1QBP, C1orf116, C2CD4D, C5AR1, C6orf132, C6orf141, CA11, CABYR, CACHD1, CALB2, CALR, CAMK1D, CAMKK1, CAPG, CAPN13, CAPN6, CAV1, CAVIN1, CAVIN2, CAVIN3, CBX2, CCDC102A, CCDC85B, CCM2L, CCN1, CCNA1, CCND2, CCND3, CD70, CD74, CD83, CDA, CDC42BPG, CDC50B, CDCP1, CDK6, CDR2L, CEACAM6, CECR2, CHRNA9, CHRNB1, CHST2, CLCN4, CLDN11, CLDN4, CLEC2B, CLIC4, CLSTN1, CMBL, CNTNAP1, COL6A1, COL6A2, CORO2A, CORO2B, COTL1, CPD, CPS1, CREG1, CRISPLD1, CSF2, CSGALNACT1, CST3, CST6, CTHRC1, CTIF, CTNNAL1, CTSO, CXCL16, CXCR4, CXXC5, CYB5D2, CYBA, CYP24A1, CYP26B1, CYP4F3, DAPK3, DAPP1, DDIT4, DDX3Y, DDX52, DDX60, DEGS2, DEPP1, DHRS13, DKK1, DLL4, DMBX1, DMRTA2, DNAJB5, DNAJC12, DNMT3B, DOK7, DOLPP1, DPP9, DRAP1, DSC3, DSG2, DSP, DTNA, DTX4, DUSP4, DUSP5, ECE1, ECHDC3, ECHS1, EFHD1, EFHD2, EFNB2, EGR1, EHF, ELF4, EMP1, EMP3, EPB41L4B, EPHA8, EPHB6, EPHX3, EPOP, EPPK1, EREG, ERP44, ETS1, EVC2, EVPL, EYA4, F13A1, F3, FABP5, FAM110C, FAM222A, FAM3C, FBP1, FBXO8, FDX1, FDXR, FEM1C, FERMT2, FGA, FGD6, FGG, FHL2, FHOD3, FLNB, FLNC, FOLR1, FOS, FOSL1, FOXA2, FOXC1, FOXJ1, FOXL2, FOXL2NB, FOXN1, FRMD6, FSCN1, FSTL3, FUCA1, FXYD3, FYCO1, FZD5, FZD8, G0S2, GABRD, GABRQ, GADD45B, GALR2, GAS6, GATA4, GDF15, GDPD3, GEM, GEMIN4, GFPT2, GJA1, GLRB, GLTPD2, GNA14, GNA15, GNAO1, GNG4, GNPDA2, GPI, GPR27, GPR87, GPRC5C, GPSM2, GPX4, GPX7, GRAMD1B, GRHL2, GSDMC, GSTM3, GSTP1, H2AX, HAND1, HBEGF, HCFC1R1, HDAC5, HDAC9, HES1, HEXIM1, HEY1, HIPK2, HIVEP2, HLA-A, HMGA1, HMX1, HPCAL1, HRCT1, HRK, HS6ST1, HSPA5, HSPB1, HTR1F, HTRA3, HYAL1, ICAM1, ICAM5, ID1, IDH2, IER5, IER5L, IFI16, IFI27L2, IFI30, IFITM3, IGDCC4, IGF2BP1, IGFBP2, IGFBP3, IGFBP4, IGFLR1, IGSF9, IL11, IL15, IL17D, IL23A, IL31RA, IL6, IMPA2, INHBB, INSIG1, INSL4, IRAK2, IRX3, IRX4, ITGA2, ITGB5, ITPRIP, JAKMIP3, JUN, KASH5, KAZN, KCNIP3, KCNK5, KCNMA1, KCNN4, KCNQ1, KCNQ2, KCNQ3, KCTD15, KIF11, KIF21B, KIF26A, KIRREL1, KIT, KLB, KLF2, KLHL35, KRT16, KRTAP2-3, KRTCAP3, KSR1, LAMB3, LAMC2, LAT2, LGALS1, LGSN, LHFPL6, LHX5, LIMK1, LIPG, LITAF, LLGL2, LMAN1, LONRF2, LOXL4, LPAR1, LPCAT2, LPIN2, LRCH2, LRFN1, LRP3, LRP4, LRRC20, LSR, LTB, LTK, LY6K, LYPD3, LYPD6B, MALT1, MAML2, MAN1A1, MANF, MAP1B, MAP2K6, MAP4K1, MAP6, MAP6D1, MAP7, MAPRE1, MARCKSL1, MB, MB21D2, MET, METTL4, MFGE8, MFSD6L, MIIP, MIMS1, MISP, MITF, MOCOS, MOCS2, MRFAP1L1, MRM1, MSI2, MSMO1, MSRB3, MSX1, MT1E, MT1HL1, MT1M, MT2A, MTCL2, MUC22, MYBL1, MYDGF, MYH14, MYH15, MYL12A, MYL12B, N4BP3, NALF2, NAPG, NCAM1, NCBP3, NCOA6, NDC80, NECTIN4, NEDD4, NFIB, NFKB1, NGF, NHERF1, NID1, NKD1, NKX2-3, NKX2-4, NNMT, NOTCH1, NOTCH3, NPTX1, NPTXR, NPW, NR0B1, NR4A2, NR4A3, NRARP, NRIP3, NT5E, NUDT19, NUPR1, NXN, OASL, OAZ1, OCIAD2, P2RY2, PADI1, PADI2, PALM, PALM3, PAPPA2, PAPSS2, PARM1, PARP3, PCDH1, PCDHB2, PCDHB6, PCSK5, PDCD1LG2, PDE4D, PDGFB, PDIA4, PDIA6, PDLIM3, PDX1, PFAS, PGAP4, PHLDA1, PHLDA3, PKHD1, PKIA, PLA2G4A, PLA2G4C, PLAAT1, PLAAT4, PLAU, PLAUR, PLD2, PMP22, POLDIP2, POLR2A, POM121, POU4F1, PPARD, PPARG, PPP1R14A, PPP1R16B, PPP1R18, PPP1R3B, PRDX2, PREX1, PRKCQ, PRPF8, PRSS22, PSMB10, PTAFR, PTP4A1, PTPRH, PTPRM, PTPRS, PXDC1, PYY, RAB11FIP4, RAB12, RAB25, RAB3B, RAB3D, RALBP1, RALGAPA2, RASA1, RASD1, RASD2, RASGEF1A, RASL10A, RASL10B, RBBP8NL, RBM47, RELB, RETREG1, RFLNB, RGMB, RGS16, RGS2, RHOB, RHOV, RHPN2, RIMS4, RIN2, RNF125, RNF128, RNF144A, RNF223, RNF224, RNF43, ROBO1, ROR1, RPH3AL, RRAD, RRAS, RUMY3, RUSC2, RYR1, S100A14, S100A2, S100A4, S100A9, SACK1F, SAMD4A, SAMD9, SAP30, SAPCD2, SAT1, SBNO2, SCARA3, SCARF1, SCEL, SCO1, SDC2, SDC4, SDF2L1, SDR16C5, SEC23B, SEMA3C, SEMA7A, SEPTIN9, SERINC5, SERPINA1, SERPINB5, SERPINB9, SERPINI1, SFMBT2, SFN, SFTA2, SGCE, SH2B3, SH2D5, SH3RF2, SHC2, SHFL, SHISA7, SHISAL1, SHOC1, SKAP1, SLC10A4, SLC18A2, SLC1A3, SLC27A2, SLC27A4, SLC35F3, SLC40A1, SLC43A2, SLC44A2, SLC47A1, SLC6A11, SLC6A14, SLC6A17, SLC7A2, SLPI, SMAD3, SMIM24, SMIM26, SMOX, SMURF2, SMYD3, SNAI2, SNN, SNTA1, SOCS3, SORBS2, SORT1, SOX21, SOX4, SOX9, SPCS3, SPINK1, SPOCD1, SPP1, SPTBN4, SPTSSA, SSR3, ST6GALNAC2, ST6GALNAC5, STAP2, STARD8, STC1, STEAP4, STK11, STK39, STRA6, SULT2B1, SUPT6H, SUSD4, SUSD5, TACSTD2, TBC1D2, TCHH, TCIM, TDRD5, TEAD3, TESC, TFAP2C, TFAP2E, TGM2, THOC1, TICAM1, TINCR, TIPARP, TLR2, TMCC3, TMEM125, TMEM145, TMEM151A, TMEM200C, TMEM205, TMEM60, TMPRSS13, TMSB10, TMSB4X, TMT1A, TNFAIP3, TNFRSF12A, TNFSF10, TNNC1, TNS4, TOB1, TPBG, TPM4, TRAF1, TRNP1, TSKU, TSPAN5, TTC39C, TTYH2, TUBB6, TWSG1, TXNIP, UAP1, UCP2, UNC13D, UNC5B, UPP1, USH1G, USP43, VAX2, VCL, VEGFC, VIM, VNN1, VOPP1, VPS18, WDTC1, WFDC2, WIPI1, WNT10B, WNT7A, WTIP, XDH, XPR1, XRN2, YES1, ZBED2, ZBTB18, ZBTB5, ZFP36L1, ZIC5, ZNF114, ZNF273, ZNF300, ZNF350, ZNF367, ZNF404, ZNF503, ZNF518B, ZNF665, ZNF671, ZNF675, ZNF680, ZNF703, ZNF83, ZNF853, ZNRF3, ZP3, ZSWIM6, ZYX

Column: 40064_2016_3543_MOESM4_ESM.xlsx-Du145-RB_vs_Du145-gene
Genes (665): ABCB1, ABCC4, ABCG2, ACSL1, ADAM8, ADAMTS15, ADAMTS6, ADGRG2, ADM2, ADRA2C, ADRB1, ADRB2, AGR2, AKAP12, AKR1C1, AKR1C2, AKR1C3, AKR1C4, ALCAM, ALDOC, ALPG, ALPP, ALX4, AMIGO2, ANGPTL4, ANKRD1, ANKRD12, ANKRD33B, ANKRD34A, ANKRD34B, ANTXR1, ANXA3, ANXA6, AP1M2, APOBEC3B, AQP3, ARHGAP29, ARHGEF26, ARL4D, ARL6IP5, ARMC7, ARMCX2, ARNT2, ARRB1, ARRDC4, ARSJ, ASS1, ATAD3C, ATF7IP2, ATP10A, ATP2A3, ATP2C2, ATP8A1, ATP8B1, AVPI1, AXIN2, AXL, B4GALT1, BAG3, BCL6B, BCL7B, BICDL2, BLVRB, BMF, BNIP3, BRIP1, BSG, BST2, C11orf68, C19orf33, C1orf116, C2CD4D, C5AR1, C6orf132, C6orf141, CABYR, CACHD1, CACNA1H, CACNA2D1, CALB2, CALR, CAMK1D, CAMKK1, CAPG, CAV1, CAVIN1, CAVIN2, CAVIN3, CCDC102A, CCDC85B, CCM2L, CCN1, CCNA1, CCND3, CD55, CD70, CD74, CD83, CDC42EP3, CDC42EP5, CDC50B, CDCP1, CDH15, CDK6, CDR2L, CEACAM6, CEBPB, CHAC1, CHRNA4, CHRNB1, CHST3, CHSY3, CLCN4, CLDN10, CLDN11, CLDN3, CLDN4, CLSTN1, CMBL, CNTNAP1, CNTNAP2, CORO2A, CORO2B, COTL1, CPS1, CPT1C, CRELD2, CRISP3, CRISPLD1, CRISPLD2, CSF2, CSGALNACT1, CSNK1G2, CST3, CST6, CTHRC1, CTIF, CTNNAL1, CXCL16, CYBA, CYP24A1, CYP4F11, CYP4F3, DDX3Y, DDX60, DEPP1, DKK1, DLL4, DMBX1, DNAJB5, DNAJC12, DPP9, DPYSL3, DRAP1, DSG2, DSP, DTNA, DTX4, DUSP1, DUSP4, DUSP5, ECHDC3, EDIL3, EFHD1, EFHD2, EFNB2, EGR1, EHF, ELF4, ELOVL2, EMB, EMP1, EMP3, EN2, EPHX3, EPPK1, ERICH5, ERN1, ETNPPL, ETS1, EVPL, F13A1, F3, FAM110C, FAM111B, FAM167A, FAM3C, FBP1, FBXO8, FDX1, FEM1C, FGA, FGD6, FGF11, FGFBP1, FHL2, FHOD3, FLNC, FOLR1, FOS, FOSL1, FOXA2, FOXC1, FOXJ1, FOXL2, FOXL2NB, FOXN1, FRMD6, FSCN1, FSTL3, FUCA1, FUT1, FXYD3, FYCO1, FZD1, FZD5, FZD8, G0S2, G6PC3, GABRD, GABRQ, GADD45B, GALNT6, GAS6, GATA4, GDF15, GDPD3, GFAP, GFPT2, GJA1, GLTPD2, GNA14, GNA15, GPR27, GPSM2, GPX4, GPX7, GPX8, GRAMD2B, GRHL2, GRN, GSTM3, GSTP1, H1-0, H2AX, HBEGF, HCFC1R1, HES1, HIPK2, HIVEP2, HMGA1, HMX1, HOXD13, HPCAL1, HRCT1, HRK, HS6ST1, HSP90B1, HSPA5, HSPB1, HTR1F, HTRA3, HYAL1, ICAM1, ICAM5, ID1, IDH2, IER5, IER5L, IFI30, IFITM3, IGFBP2, IGFBP3, IGFBP4, IKBIP, IL17D, IL23A, IL31RA, IL6, IMPA2, INHBB, INSIG1, INSL4, IRAK2, IRX4, ITGA2, ITGB2, ITGB4, ITGB5, ITPRIP, JUN, KASH5, KAZN, KCNMA1, KCNN4, KCNQ1, KCNQ2, KCNQ3, KCTD15, KIF21B, KIF26A, KIRREL1, KISS1, KLB, KLF2, KLHDC7B, KRT16, KRTAP2-3, KRTCAP3, KSR1, LAMC2, LAT2, LGALS1, LGSN, LHFPL6, LHX5, LIMK1, LINGO3, LIPG, LITAF, LLGL2, LMAN1, LONRF2, LOXL4, LPAR1, LPCAT2, LPIN2, LRP3, LRRC20, LRRN4, LSR, LTB, LY6K, LYPD3, MALT1, MAN1A1, MAN2A1, MANF, MAP4K1, MAP6, MAP7, MAPRE1, MB, MEGF9, METTL4, MFGE8, MIMS1, MITF, MN1, MOCS2, MSI2, MSN, MSRB3, MSX1, MSX2, MT1E, MT1HL1, MT1M, MT2A, MUC16, MYBL1, MYDGF, MYH14, MYH15, MYL12A, MYL12B, MYO1D, MYO5B, NAPG, NCAM1, NCBP3, NCOA3, NCOA6, NDC80, NEDD4, NEDD4L, NEXN, NFIB, NFKB1, NGF, NID1, NKX2-3, NLK, NNMT, NOTCH1, NOTCH3, NPPC, NPTX1, NPTXR, NR0B1, NR4A2, NR4A3, NRARP, NRG2, NRIP3, NRP2, NSUN5, NT5E, NUDT19, OAZ1, OCIAD2, P2RY2, P4HA1, PADI1, PADI2, PALM3, PAM, PARD6B, PARM1, PCDH1, PCDHB2, PCDHB6, PCDHB9, PCSK5, PCYT2, PDE4B, PDE4D, PDGFB, PDIA4, PDIA6, PDX1, PGAP4, PHLDA1, PHLDA3, PIGU, PIM3, PITPNM3, PKHD1, PKIA, PLAAT1, PLAU, PLAUR, PLIN3, PMP22, POM121, POU4F1, PPARD, PPARG, PPP1R18, PPP1R3B, PPP1R3C, PPP4R1, PREX1, PRMT6, PROS1, PRR11, PRSS22, PRSS8, PSMB10, PTAFR, PTP4A1, PTPRH, PTPRS, PTS, RAB12, RAB25, RAB3B, RAB3D, RAB9B, RALBP1, RAMP1, RASA1, RASD1, RASD2, RASGEF1A, RASL10A, RASL10B, RBM47, REEP3, RELB, RETREG1, RFC2, RGMB, RGS16, RGS17, RGS2, RHOB, RHOV, RHPN2, RIMKLA, RIMS4, RIPPLY3, RNF125, RNF128, RNF223, RNF224, RNF43, RNMT, ROBO1, ROR1, RPH3AL, RPS4Y2, RRAD, RRAS, RUSC2, RYR1, S100A14, S100A16, S100A2, S100A4, SACK1F, SAMD4A, SAMD9, SAP30, SAPCD2, SAT1, SBDS, SCARA3, SCARF1, SCCPDH, SCEL, SDC4, SDF2L1, SDR16C5, SEC23B, SEMA3C, SEMA7A, SEPTIN9, SERINC5, SERPINA1, SERPINB9, SERPINI1, SFN, SFTA2, SGCE, SH2D5, SH3RF2, SHFL, SHISA7, SHISAL1, SHOC1, SIPA1L2, SKAP1, SLC18A2, SLC1A3, SLC25A6, SLC27A2, SLC27A4, SLC2A10, SLC35F3, SLC40A1, SLC44A2, SLC6A11, SLC6A14, SLC7A11, SLC7A2, SLPI, SMIM24, SMURF2, SNAI2, SNN, SNX7, SORBS2, SOX21, SOX9, SPNS2, SPNS3, SPOCD1, SPTSSA, SQLE, SSR3, ST6GALNAC2, ST6GALNAC5, STARD8, STC1, STEAP1, STEAP4, STK39, STRIP2, SULT2B1, SUSD2, SUSD5, TACSTD2, TBC1D2, TBC1D23, TCHH, TCIM, TDRD5, TEAD3, TESC, TFAP2C, TFPI, TGM2, TGM4, TICAM1, TINCR, TIPARP, TIPE1, TMCC3, TMEM125, TMEM145, TMEM14A, TMEM200C, TMEM205, TMEM248, TMEM270, TMEM45A, TMEM60, TMEM98, TMPRSS13, TMSB10, TMSB4X, TMT1A, TNFAIP3, TNFRSF12A, TNFSF10, TNFSF15, TNS4, TOB1, TPM4, TPST1, TRAF1, TRIB3, TRNP1, TSKU, TSPAN5, TTC39C, TUBB6, TWSG1, TXNDC17, TYMS, UAP1, ULBP1, UNC13D, UNC5B, UPP1, USP14, USP43, VCL, VIM, VKORC1L1, VOPP1, VPS37D, VPS50, VSIR, VSTM2L, WNT7A, WNT9A, XDH, XPR1, XRN2, YES1, YWHAG, ZBED2, ZBTB18, ZFY, ZIC5, ZNF107, ZNF114, ZNF138, ZNF273, ZNF300, ZNF350, ZNF367, ZNF503, ZNF518B, ZNF665, ZNF671, ZNF675, ZNF680, ZNF703, ZNF853, ZNRF3, ZP3, ZSWIM6

Column: 40064_2016_3543_MOESM4_ESM.xlsx-Du145-RB_vs_Du145-R-gene
Genes (177): AATF, ABHD15, ABHD17C, AKNA, ALS2CL, AMY1C, ANGPTL4, ANKRD50, ANXA3, AP2B1, AQP3, ARHGEF26, BMP4, BRI3BP, C1QL1, CACNA2D1, CALB2, CAPN6, CAVIN2, CCND2, CD99L2, CDKN1C, CEBPG, CHAC1, CLCN3, CLDN11, CLDN3, CLDN4, CLGN, CNTNAP1, COL6A1, COL6A2, CPD, CPT1A, CTSO, CXCL8, CXCR4, DAPP1, DERL2, DOCK11, DSC3, ECHS1, EDIL3, EDN2, ELOVL2, ENDOD1, EREG, FAM8A1, FASN, FERMT2, FGF11, FGFBP1, FLOT2, FZD1, GABARAP, GADD45A, GEMIN4, GNG4, GPI, GPRC5C, GTPBP2, H2BC21, H6PD, HDAC9, HMGB3, HNRNPM, HSPA1B, HTRA1, IGFBP4, IGFLR1, IL23A, INPP5E, IRAK2, KCNK5, KIF11, KISS1R, KLF4, KLHDC7B, LCN2, LDHA, LGR4, LPCAT1, LRRN4, MARCHF4, MDK, MISP, MPP7, MRC2, MUC22, MYBL2, MYH14, MYO1D, NES, NFIL3, NLGN2, NNMT, NPTX1, NR0B1, NRP2, NUPR1, NXN, OAT, PAPPA2, PCSK9, PFAS, PGAM1, PIGS, PIK3AP1, PIP4K2B, PITPNC1, PITPNM3, PMAIP1, PPP1R15A, PREX1, PRPF8, PSAT1, PSMB3, PTPDC1, PTPRM, PYY, RAB42, RFLNB, RIMKLA, RIN2, RPA1, RPS27, RUMY3, RUSC2, RYR1, SCO1, SEMA3E, SESN2, SESN3, SFMBT2, SFTPB, SH3PXD2B, SH3RF1, SHISAL1, SHMT1, SLC25A4, SLC26A2, SLC35F3, SLC43A2, SLC6A17, SLC7A11, SLC9A3, SORT1, SOX4, SPCS3, SPNS2, SPOCD1, STS, SUPT6H, SUSD2, SUSD5, SYK, SYT12, TAF15, TAOK1, TLR2, TMEM151A, TMEM97, TMEM98, TNC, TRAF1, TRIB3, TSR1, TTC39B, TTYH2, TUBB2B, TXNDC17, TXNIP, UBE2G1, UNC5A, VEGFC, WTIP, ZBTB5

Column: 40064_2016_3543_MOESM4_ESM.xlsx-615_stably_changing_genes-ABCB1
Genes (488): ABCC4, ACSL1, ADAM8, ADAMTS15, ADAMTS6, ADGRG2, ADRA2C, ADRB1, ADRB2, AGR2, AKAP12, AKR1C2, AKR1C3, AKR1C4, ALDOC, ALPG, ALPP, ALX4, AMIGO2, ANKRD1, ANKRD34A, ANKRD34B, AP1M2, APOBEC3B, ARHGAP29, ARL4D, ARL6IP5, ARMC7, ARMCX2, ARRB1, ARRDC4, ARSJ, ASS1, ATF7IP2, ATP10A, ATP2A3, ATP8B1, AVPI1, AXIN2, AXL, B4GALT1, BCL7B, BLVRB, BRIP1, BSG, C11orf68, C1orf116, C2CD4D, C5AR1, C6orf132, C6orf141, CABYR, CACHD1, CALR, CAMK1D, CAMKK1, CAPG, CAV1, CAVIN1, CAVIN3, CCDC102A, CCDC85B, CCM2L, CCN1, CCNA1, CCND3, CD70, CD74, CD83, CDC50B, CDCP1, CDK6, CDR2L, CEACAM6, CHRNB1, CLCN4, CLSTN1, CMBL, CORO2A, CORO2B, COTL1, CPS1, CRISPLD1, CSF2, CSGALNACT1, CST3, CST6, CTHRC1, CTIF, CTNNAL1, CXCL16, CYBA, CYP24A1, CYP4F3, DDX3Y, DDX60, DEPP1, DKK1, DLL4, DMBX1, DNAJB5, DNAJC12, DPP9, DRAP1, DSG2, DSP, DTNA, DTX4, DUSP4, DUSP5, ECHDC3, EFHD1, EFHD2, EFNB2, EGR1, EHF, ELF4, EMP1, EMP3, EPHX3, EPPK1, ETS1, EVPL, F13A1, F3, FAM110C, FAM3C, FBP1, FBXO8, FDX1, FEM1C, FGA, FGD6, FHL2, FHOD3, FLNC, FOLR1, FOS, FOSL1, FOXA2, FOXC1, FOXJ1, FOXL2, FOXL2NB, FOXN1, FRMD6, FSCN1, FSTL3, FUCA1, FXYD3, FYCO1, FZD5, FZD8, G0S2, GABRD, GABRQ, GADD45B, GAS6, GATA4, GDF15, GDPD3, GFPT2, GJA1, GLTPD2, GNA14, GNA15, GPR27, GPSM2, GPX4, GPX7, GRHL2, GSTM3, GSTP1, H2AX, HBEGF, HCFC1R1, HES1, HIPK2, HIVEP2, HMGA1, HMX1, HPCAL1, HRCT1, HRK, HS6ST1, HSPA5, HSPB1, HTR1F, HTRA3, HYAL1, ICAM1, ICAM5, ID1, IDH2, IER5, IER5L, IFI30, IFITM3, IGFBP2, IGFBP3, IL17D, IL31RA, IL6, IMPA2, INHBB, INSIG1, INSL4, IRX4, ITGA2, ITGB5, ITPRIP, JUN, KASH5, KAZN, KCNMA1, KCNN4, KCNQ1, KCNQ2, KCNQ3, KCTD15, KIF21B, KIF26A, KIRREL1, KLB, KLF2, KRT16, KRTAP2-3, KRTCAP3, KSR1, LAMC2, LAT2, LGALS1, LGSN, LHFPL6, LHX5, LIMK1, LIPG, LITAF, LLGL2, LMAN1, LONRF2, LOXL4, LPAR1, LPCAT2, LPIN2, LRP3, LRRC20, LSR, LTB, LY6K, LYPD3, MALT1, MAN1A1, MANF, MAP4K1, MAP6, MAP7, MAPRE1, MB, METTL4, MFGE8, MIMS1, MITF, MOCS2, MSI2, MSRB3, MSX1, MT1E, MT1HL1, MT1M, MT2A, MYBL1, MYDGF, MYH15, MYL12A, MYL12B, NAPG, NCAM1, NCBP3, NCOA6, NDC80, NEDD4, NFIB, NFKB1, NGF, NID1, NKX2-3, NOTCH1, NOTCH3, NPTXR, NR4A2, NR4A3, NRARP, NRIP3, NT5E, NUDT19, OAZ1, OCIAD2, P2RY2, PADI1, PADI2, PALM3, PARM1, PCDH1, PCDHB2, PCDHB6, PCSK5, PDE4D, PDGFB, PDIA4, PDIA6, PDX1, PGAP4, PHLDA1, PHLDA3, PKHD1, PKIA, PLAAT1, PLAU, PLAUR, PMP22, POM121, POU4F1, PPARD, PPARG, PPP1R18, PPP1R3B, PRSS22, PSMB10, PTAFR, PTP4A1, PTPRH, PTPRS, RAB12, RAB25, RAB3B, RAB3D, RALBP1, RASA1, RASD1, RASD2, RASGEF1A, RASL10A, RASL10B, RBM47, RELB, RETREG1, RGMB, RGS16, RGS2, RHOB, RHOV, RHPN2, RIMS4, RNF125, RNF128, RNF223, RNF224, RNF43, ROBO1, ROR1, RPH3AL, RRAD, RRAS, S100A14, S100A2, S100A4, SACK1F, SAMD4A, SAMD9, SAP30, SAPCD2, SAT1, SCARA3, SCARF1, SCEL, SDC4, SDF2L1, SDR16C5, SEC23B, SEMA3C, SEMA7A, SEPTIN9, SERINC5, SERPINA1, SERPINB9, SERPINI1, SFN, SFTA2, SGCE, SH2D5, SH3RF2, SHFL, SHISA7, SHOC1, SKAP1, SLC18A2, SLC1A3, SLC27A2, SLC27A4, SLC40A1, SLC44A2, SLC6A11, SLC6A14, SLC7A2, SLPI, SMIM24, SMURF2, SNAI2, SNN, SORBS2, SOX21, SOX9, SPTSSA, SSR3, ST6GALNAC2, ST6GALNAC5, STARD8, STC1, STEAP4, STK39, SULT2B1, TACSTD2, TBC1D2, TCHH, TCIM, TDRD5, TEAD3, TESC, TFAP2C, TGM2, TICAM1, TINCR, TIPARP, TMCC3, TMEM125, TMEM145, TMEM200C, TMEM205, TMEM60, TMPRSS13, TMSB10, TMSB4X, TMT1A, TNFAIP3, TNFRSF12A, TNFSF10, TNS4, TOB1, TPM4, TRNP1, TSKU, TSPAN5, TTC39C, TUBB6, TWSG1, UAP1, UNC13D, UNC5B, UPP1, USP43, VCL, VIM, VOPP1, WNT7A, XDH, XPR1, XRN2, YES1, ZBED2, ZBTB18, ZIC5, ZNF114, ZNF273, ZNF300, ZNF350, ZNF367, ZNF503, ZNF518B, ZNF665, ZNF671, ZNF675, ZNF680, ZNF703, ZNF853, ZNRF3, ZP3, ZSWIM6

Column: 40064_2016_3543_MOESM4_ESM.xlsx-329_up-regulated_genes-ABCB1
Genes (257): ADAM8, ADAMTS15, ADAMTS6, ADRB1, ADRB2, AKAP12, AMIGO2, ANKRD1, ANKRD34A, APOBEC3B, ARHGAP29, ARL6IP5, ARMCX2, ARSJ, ATP10A, ATP8B1, AXL, BCL7B, BRIP1, BSG, C11orf68, C1orf116, C2CD4D, C6orf141, CACHD1, CALR, CAMK1D, CAPG, CAV1, CAVIN1, CAVIN3, CCDC102A, CCDC85B, CCN1, CD70, CD74, CD83, CDCP1, CDK6, CHRNB1, CLCN4, CLSTN1, CORO2B, COTL1, CSF2, CST6, CTHRC1, CTIF, CTNNAL1, CYBA, DDX60, DEPP1, DKK1, DNAJB5, DPP9, DRAP1, DSG2, DTNA, DUSP5, EFHD2, EFNB2, ELF4, EMP1, EMP3, EPHX3, ETS1, F13A1, F3, FAM110C, FAM3C, FBP1, FBXO8, FEM1C, FGD6, FHL2, FHOD3, FLNC, FOSL1, FRMD6, FSCN1, FSTL3, FYCO1, G0S2, GADD45B, GAS6, GJA1, GNA15, GPSM2, GPX4, GPX7, GSTM3, HBEGF, HCFC1R1, HIPK2, HIVEP2, HMGA1, HPCAL1, HSPA5, HSPB1, ICAM1, ICAM5, IFITM3, IL31RA, INSIG1, ITGA2, ITGB5, ITPRIP, JUN, KASH5, KCNMA1, KCNN4, KCNQ3, KIRREL1, KRTAP2-3, LAMC2, LAT2, LGALS1, LHFPL6, LIMK1, LIPG, LMAN1, LOXL4, LPCAT2, LPIN2, LRRC20, LSR, LTB, LY6K, MALT1, MAN1A1, MANF, METTL4, MFGE8, MIMS1, MITF, MOCS2, MSRB3, MT1E, MT1HL1, MT1M, MT2A, MYBL1, MYDGF, MYH15, MYL12A, MYL12B, NAPG, NDC80, NEDD4, NFIB, NFKB1, NGF, NID1, NRIP3, NT5E, OAZ1, OCIAD2, PADI1, PADI2, PCDHB2, PCDHB6, PDGFB, PDIA4, PDIA6, PGAP4, PHLDA1, PKIA, PLAAT1, PLAU, PLAUR, POM121, PPARD, PPARG, PPP1R18, PPP1R3B, PSMB10, PTPRH, RAB12, RAB3B, RALBP1, RASA1, RASGEF1A, RASL10A, RELB, RGMB, RNF128, ROBO1, ROR1, RRAD, RRAS, S100A2, SAMD4A, SAMD9, SAP30, SCARF1, SCEL, SDC4, SDF2L1, SDR16C5, SEMA3C, SEMA7A, SERPINA1, SERPINI1, SFN, SGCE, SH2D5, SH3RF2, SHFL, SHOC1, SKAP1, SMIM24, SMURF2, SNAI2, SORBS2, SOX9, SSR3, ST6GALNAC5, STARD8, STC1, STK39, TACSTD2, TBC1D2, TDRD5, TGM2, TICAM1, TIPARP, TMCC3, TMEM200C, TMEM60, TMSB10, TMSB4X, TNFAIP3, TNFRSF12A, TPM4, TRNP1, TSPAN5, TUBB6, TWSG1, UAP1, UPP1, VCL, VIM, VOPP1, WNT7A, XDH, YES1, ZBED2, ZBTB18, ZNF273, ZNF350, ZNF367, ZNF518B, ZNF665, ZNF671, ZNF680, ZP3, ZSWIM6

Column: 40064_2016_3543_MOESM4_ESM.xlsx-286_down-regulated_genes-ABCC4
Genes (230): ACSL1, ADGRG2, ADRA2C, AGR2, AKR1C2, AKR1C3, AKR1C4, ALDOC, ALPG, ALPP, ALX4, ANKRD34B, AP1M2, ARL4D, ARMC7, ARRB1, ARRDC4, ASS1, ATF7IP2, ATP2A3, AVPI1, AXIN2, B4GALT1, BLVRB, C5AR1, C6orf132, CABYR, CAMKK1, CCM2L, CCNA1, CCND3, CDC50B, CDR2L, CEACAM6, CMBL, CORO2A, CPS1, CRISPLD1, CSGALNACT1, CST3, CXCL16, CYP24A1, CYP4F3, DDX3Y, DLL4, DMBX1, DNAJC12, DSP, DTX4, DUSP4, ECHDC3, EFHD1, EGR1, EHF, EPPK1, EVPL, FDX1, FGA, FOLR1, FOS, FOXA2, FOXC1, FOXJ1, FOXL2, FOXL2NB, FOXN1, FUCA1, FXYD3, FZD5, FZD8, GABRD, GABRQ, GATA4, GDF15, GDPD3, GFPT2, GLTPD2, GNA14, GPR27, GRHL2, GSTP1, H2AX, HES1, HMX1, HRCT1, HRK, HS6ST1, HTR1F, HTRA3, HYAL1, ID1, IDH2, IER5, IER5L, IFI30, IGFBP2, IGFBP3, IL17D, IL6, IMPA2, INHBB, INSL4, IRX4, KAZN, KCNQ1, KCNQ2, KCTD15, KIF21B, KIF26A, KLB, KLF2, KRT16, KRTCAP3, KSR1, LGSN, LHX5, LITAF, LLGL2, LONRF2, LPAR1, LRP3, LYPD3, MAP4K1, MAP6, MAP7, MAPRE1, MB, MSI2, MSX1, NCAM1, NCBP3, NCOA6, NKX2-3, NOTCH1, NOTCH3, NPTXR, NR4A2, NR4A3, NRARP, NUDT19, P2RY2, PALM3, PARM1, PCDH1, PCSK5, PDE4D, PDX1, PHLDA3, PKHD1, PMP22, POU4F1, PRSS22, PTAFR, PTP4A1, PTPRS, RAB25, RAB3D, RASD1, RASD2, RASL10B, RBM47, RETREG1, RGS16, RGS2, RHOB, RHOV, RHPN2, RIMS4, RNF125, RNF223, RNF224, RNF43, RPH3AL, S100A14, S100A4, SACK1F, SAPCD2, SAT1, SCARA3, SEC23B, SEPTIN9, SERINC5, SERPINB9, SFTA2, SHISA7, SLC18A2, SLC1A3, SLC27A2, SLC27A4, SLC40A1, SLC44A2, SLC6A11, SLC6A14, SLC7A2, SLPI, SNN, SOX21, SPTSSA, ST6GALNAC2, STEAP4, SULT2B1, TCHH, TCIM, TEAD3, TESC, TFAP2C, TINCR, TMEM125, TMEM145, TMEM205, TMPRSS13, TMT1A, TNFSF10, TNS4, TOB1, TSKU, TTC39C, UNC13D, UNC5B, USP43, XPR1, XRN2, ZIC5, ZNF114, ZNF300, ZNF503, ZNF675, ZNF703, ZNF853, ZNRF3

Column: 40064_2016_Article_3543.nxml--Gene
Caption: gene lists with the fusion gene list, we found 6 genes in common (Table **4**)  Fusion genes whose expression levels were also up-regulated in TaxR cell linesJA040725BTNL8ABCA9LDLRADKSYCP1
Genes (5): CAVIN1, HIVEP2, HMGA1, VCL, VIM

Column: 40064_2016_Article_3543.nxml--Gene_symbol
Caption: gene lists with the fusion gene list, we found 6 genes in common (Table **4**)  Fusion genes whose expression levels were also up-regulated in TaxR cell linesJA040725BTNL8ABCA9LDLRADKSYCP1
Genes (9): ABCB1, GPSM2, GRK5, ICAM1, IL31RA, LIMK1, PGAP4, SKAP1, ST6GALNAC5

Column: 40064_2016_Article_3543.nxml--Fusion_partner
Caption: gene lists with the fusion gene list, we found 6 genes in common (Table **4**)  Fusion genes whose expression levels were also up-regulated in TaxR cell linesJA040725BTNL8ABCA9LDLRADKSYCP1
Genes (5): ABCA9, ADK, BTNL8, LDLR, SYCP1
